Paper: PMC9689310
Source: Rummagene, which extracts columns of genes from supplementary tables. Genes are given as human symbols even where the study used another organism, and not in the table's order.

Column: diagnostics-12-02872.pdf-4-Gene
Genes (7): YY1 VIM PTBP1 DDX5 SKP2 YWHAE SLC3A2

Column: diagnostics-12-02872.pdf-4-Gene_1
Genes (7): UBE2Z MYLIP CC2D2A CALM1 ZWINT FBXL3 NEK9
